Paper: PMC11609712
Gene lists read by software from the paper's tables and supplementary files (Rummagene). Names were converted to human gene symbols, whatever the organism studied; row order is not kept.

Column: alm-45-1-44-supple.pdf-1-ABL1
Genes (23): EPOR CSF3R DDX41 ATRX BCOR CSNK1A1 ETNK1 CEBPA CDC25B CUX1 CBLB ETV6 CALR ANKRD26 CDKN2A CBLC BRAF EGFR BCORL1 ASXL1 DNMT3A EGR1 CBL

Column: alm-45-1-44-supple.pdf-3-EZH2
Genes (30): NPM1 GATA1 FGFR1 IKZF1 GATA2 FBXW7 PDGFRA HRAS KDM6A PHF6 KRAS JAG1 MEF2C JAK2 NRAS JAK3 MYC MYD88 MPL MTRR NF1 KIT LYN IDH1 IDH2 GNAS FLT3 KMT2A NOTCH1 MYBL2

Column: alm-45-1-44-supple.pdf-4-PPM1D
Genes (24): PRPF8 PTPRT SRP72 U2AF1 TAS2R1 SRSF2 PTEN RB1 SH2B3 PTPN11 SMC3 TES WRN SETBP1 SMC1A TET2 ZRSR2 SF3B1 WT1 TP53 RUNX1 VHL RAD21 STAG2
